Gene lists read by software from the paper's tables and supplementary files (Rummagene). Names were converted to human gene symbols, whatever the organism studied; row order is not kept.

Genes (10): ATP5PF F10 F11 F12 F2 F3 F5 F7 F8 F9
Column: IDRD_29_2050847.nxml--Formula_code
Caption: the drug. A summary of the composition of the prepared NLC is specified in **Table 1**  Coded independent variables and properties of TMB-loaded NLC prepared according to 42 full factorial designCode of (A)F1F2F3F4F5F6F7F8F9F10F11F12F13F14F15F16

Paper: PMC8933020
